Gene lists read by software from the paper's tables and supplementary files (Rummagene). Names were converted to human gene symbols, whatever the organism studied; row order is not kept.

Genes (6): ATP5PF, F11, F12, F5, F7, F9
Column: molecules-30-03530.nxml-Table_1-Fractions_from_DCM_Extract_of_PS

Genes (6): ATP5PF, F10, F11, F7, F8, F9
Column: molecules-30-03530.nxml-Table_1-Fractions_from_DCM_Extract_of_PL

Paper: PMC12430133
